Paper: PMC7937880
Gene lists read by software from the paper's tables and supplementary files (Rummagene). Names were converted to human gene symbols, whatever the organism studied; row order is not kept.

Column: Table_2.XLSX-India_DEGS-Gene
Caption: and 5 downregulated genes; and 40 were shared by both cohorts (Supplementary Figure 1, **Supplementary Table 2**)  File with the differentially expressed genes (DEG) list from India, Uganda cohort, and the common genes. The log2 Fold Change, log2 Fold Change SE, p-value, and FDR are also provided for each gene  Click here for additional data file
Genes (63): P2RY14 PDCD1LG2 FCGR1A SLAMF8 SLC4A2 P4HTM ITGA2B MCEMP1 PSTPIP2 ZNF683 TG GBP5 GPR84 S100A9 LHFPL2 IRAK3 S100A12 IL15 UGCG CD55 TIFA NKRF FLVCR2 MYOF FAM89A ADCY3 SORT1 TCN1 DNPH1 LTF GALNT14 BPI GK C1QC MMP8 BMX HP KIDINS220 TPST1 MAP3K20 GBP6 ANXA3 VNN1 FKBP5 S100A8 GYG1 GBP1 DHRS9 DAAM2 PARP10 MKNK1 CEACAM1 XRN1 NIBAN3 IL18R1 RAB20 ANKRD55 ANKRD22 IL1R2 MGAM2 CYSTM1 KL UPP1

Column: Table_2.XLSX-Uganda_DEGS-Genes
Genes (403): PPBP DBP TSHZ3 FAM78A EPPK1 MYO1B TIPE3 EPHA4 CLEC5A OAF SMIM34 CD244 BASP1 CXCR5 ESAM RAB32 RNASE3 ALG1 HAGHL USP18 IL1R2 EEF2K RCC1L GRB10 PSTPIP2 MYO1F CYSLTR2 H4C2 IMPA2 MYLK FAM114A1 PNPLA7 CLEC1B MFSD6L CNR2 HLA-F SLC52A2 CD4 GNG8 XCL2 OOSP3 SCARF1 PRKAR2B BMX OSM TMEM88 ANKRD22 HES4 IRAK3 RAB44 GP1BB ACE2 CD274 FCGR1A GPR34 ZNF385D CD1A H1-2 ITGB5 H2AC7 CCL5 ECHDC3 P2RY10 DIAPH3 LSMEM1 SHISA4 OMG HGF TGM1 RETREG1 SLC51A EPC1 ADCY3 MYOF IGF2BP3 IL32 GDF15 CLMB GPR84 FRMD4B LGALSL FASLG PLEKHF1 KLHL26 SNX14 SMPDL3A TGFBI G0S2 TIFA TPST1 JUP ARHGAP6 MMP9 PLCH2 PLIN5 SGTB CCR5 CD300LF SERPINB1 NECTIN2 FYB1 ZAP70 SERPINC1 DOK6 SIRAL2 MCTP2 BEND7 DUSP1 CYP19A1 DRC8 CAMK1 ANKRD9 ADORA3 H2BC6 H2BC12 P2RY2 CYP4F22 SLC22A4 RSPH14 HS3ST1 JAK3 FAM151B FCER1G CFAP70 ZFTRAF1 FLOT1 CXCR3 CD79A CCL8 SPARC FSTL4 GPR141 ZDHHC1 SERPINA1 RNF208 LOXL1 CA4 PGD CLCF1 ZNF443 PLP2 RAB8B H2BC8 H2AC18 CFAP410 CD8A UPP1 YOD1 RAB20 AGFG1 CPNE5 LGALS2 NECAB1 KL KCNMB4 ACAT1 GZMM GRAMD1A THBS1 NRROS TXN H2AC8 TG CDCP1 SOS1 ZBTB16 BCL2A1 RGL3 MAPK14 PTGDR2 MMRN1 GPR20 INSL3 ZDHHC19 METTL9 ADAT3 S100A9 ANKRD34B GGACT LRRC70 NAMPT LONRF3 CD24 PRKAR1A CDPF1 WFDC1 PPP1R26 IRS2 TMEM268 PRXL2A CKAP4 CCL23 BOLA2-SMG1P6 XKR3 S100A12 HPN EGFL7 RETN SH3GLB1 ITGA2B CAPN13 OVCH1 PLAC8 TCL1A NSA2 NEURL1 KIF4B PTEN OLAH CD27 MMP8 PF4 SFTPD RASSF7 UGCG BPI H2BC7 SMG7 RNASE2 DYTN SOCS3 MLLT1 PIEZO1 CD81 RBMS1 TP53INP1 TAAR1 FHIP2A SIPA1L2 GPR82 TMEM92 RANBP1 PRKRIP1 MAP3K20 TSEN54 ATP11B UPB1 CD59 MZB1 ADM GNG10 CD101 H4C9 DUSP3 SPATC1 CMTM5 HGH1 HSPB1 ANKRD18B LFNG BATF2 S100A8 SULT1B1 GYG1 LGALS9B H1-6 TELO2 TPPP3 RGS16 TREML1 GRB14 HAUS4 HNMT CD3G PPP1R3B CLEC4E SRPK1 ITGB3 PLBD1 ALPL OR7E24 PI16 CCDC102A DNAJC27 HK3 SIGLEC9 SNW1 FLVCR2 FAM89A ARHGEF40 CD160 PRSS33 MPP7 CD1C PPP1R3F LIN7A MYL9 SASH1 SLC41A3 DENND3 ADAMTS2 CHMP4C SAMSN1 ZNF219 OTUD1 SPTSSA CEACAM4 MINDY4B MSRB2 PFKFB2 ZMYND15 LOC102723475 MAGED4B SAMD4A H2AC11 LIMK2 NFE2 CCDC170 GP9 LRG1 SMARCD3 GPBAR1 FAAH THEM5 ATP6V1C1 TECPR2 MPEG1 DNAJC25-GNG10 RAD54L2 MINDY4 ZNF683 TBX21 ETS2 CEBPE VNN1 H1-10 CYSTM1 UPK3A EXOSC4 GNLY TGFB1I1 ABCC2 PDIA4 MCEMP1 UBE2H PDCD1LG2 H4C4 FHDC1 TNFRSF18 PDCD1 NFKBIA FFAR3 H2BC5 LAG3 TSPO PSMA4 ASB2 PDLIM7 HLA-DRB3 C1QC H2AC17 RAB13 FEM1B STOM SSH2 CEACAM1 FAM110B FKBP5 RPS7 CLMN ERI1 CD55 SPNS3 CRYBB1 NT5M MGAM2 IGLL5 IL5RA ARL4D ROM1 C1QTNF4 ATP2C2 MAP2K6 UTY RCVRN ZNF593 MLXIP LGALS9C CCDC66 SNRPF BCL6 B4GALT5 AGTPBP1 GZMK CD52 CRHBP ZBTB21 PVRIG VPREB3 ADAMTS7 PLA2G7 PPP4R2 KCNE1 PPARG IL27 SLCO4A1 PRSS23 ADGRG5 DDAH2 ICAM5 NLRC4 CHST12 LNPK

Column: Table_2.XLSX-common_degs-Gene_Name
Genes (36): FAM89A S100A8 VNN1 S100A9 C1QC BMX FKBP5 TG GYG1 PDCD1LG2 ITGA2B TIFA ADCY3 BPI KL MGAM2 MYOF FLVCR2 CEACAM1 ZNF683 TPST1 UPP1 IL1R2 RAB20 IRAK3 ANKRD22 GPR84 MCEMP1 CYSTM1 FCGR1A MMP8 S100A12 UGCG CD55 MAP3K20 PSTPIP2
